Paper: PMC11379966
Source: Rummagene, which extracts columns of genes from supplementary tables. Genes are given as human symbols even where the study used another organism, and not in the table's order.

Column: 41598_2024_Article_72011.nxml-Table_2-Gene
Genes (18): MAPK1 SRC EGFR MAPK8 RELA CREB1 SIRT1 HRAS STAT3 IL6 IL1B TP53 HIF1A KRAS MTOR MAPK3 JUN PIK3CA
